Paper: PMC7326311
Gene lists read by software from the paper's tables and supplementary files (Rummagene). Names were converted to human gene symbols, whatever the organism studied; row order is not kept.

Column: v1.xml-Table_2-Genes
Genes (9): STK11, SMAD4, PTEN, MUTYH, APC, BMPR1A, MSH2, MLH1, MSH6
